Source: Rummagene, which extracts columns of genes from supplementary tables. Genes are given as human symbols even where the study used another organism, and not in the table's order.

Genes (8): SP1, SP2, SP3, SP4, SP5, SP6, SP7, SP8
Column: Supplemental_Material.pdf-1-Sample_ID

Genes (11): HLA-C, HLA-DMA, HLA-DMB, HLA-DOA, HLA-DOB, HLA-DPA1, HLA-DPB1, HLA-E, IGHMBP2, IL1RN, TSPAN13
Column: Supplemental_Material.pdf-19-SPP1_EGSN

Genes (11): HLA-A, HLA-B, HLA-C, HLA-DMA, HLA-DMB, HLA-DOA, HLA-DOB, HLA-E, IGHMBP2, IL1RN, SPP1
Column: Supplemental_Material.pdf-19-Unnamed_4; Supplemental_Material.pdf-19-Unnamed_7; Supplemental_Material.pdf-19-Unnamed_8

Genes (16): FARSA, GSN, HLA-A, HLA-B, HLA-C, HLA-DMA, HLA-DMB, HLA-DOA, HLA-DOB, HLA-DPA1, HLA-DPB1, HLA-E, IGHMBP2, IL1RN, PAPSS1, TSPAN13
Column: Supplemental_Material.pdf-20-SPP1; Supplemental_Material.pdf-20-SPP1_1; Supplemental_Material.pdf-30-SPP1; Supplemental_Material.pdf-30-SPP1_1

Genes (14): FARSA, GSN, HLA-A, HLA-B, HLA-C, HLA-DMA, HLA-DMB, HLA-DOA, HLA-DOB, HLA-E, IL1RN, PAPSS1, SPP1, TSPAN13
Column: Supplemental_Material.pdf-20-Unnamed_0; Supplemental_Material.pdf-20-Unnamed_3; Supplemental_Material.pdf-20-Unnamed_14; Supplemental_Material.pdf-20-Unnamed_15; Supplemental_Material.pdf-20-Unnamed_16

Genes (12): FARSA, GSN, HLA-A, HLA-B, HLA-DMA, HLA-DMB, HLA-DOA, HLA-DOB, HLA-E, IL1RN, PAPSS1, TSPAN13
Column: Supplemental_Material.pdf-20-Unnamed_5; Supplemental_Material.pdf-20-Unnamed_10

Genes (17): FARSA, GSN, HLA-A, HLA-B, HLA-C, HLA-DMA, HLA-DMB, HLA-DOA, HLA-DOB, HLA-DPA1, HLA-DPB1, HLA-E, IGHMBP2, IL1RN, PAPSS1, SPP1, TSPAN13
Column: Supplemental_Material.pdf-21-Unnamed_0; Supplemental_Material.pdf-21-Unnamed_1; Supplemental_Material.pdf-22-Unnamed_1; Supplemental_Material.pdf-29-Unnamed_0; Supplemental_Material.pdf-29-Unnamed_1

Genes (15): FARSA, GSN, HLA-A, HLA-B, HLA-C, HLA-DMA, HLA-DMB, HLA-DOA, HLA-DOB, HLA-E, IGHMBP2, IL1RN, PAPSS1, SPP1, TSPAN13
Column: Supplemental_Material.pdf-22-Unnamed_2; Supplemental_Material.pdf-22-4_H_C

Genes (15): FARSA, FUT1, GSN, HLA-A, HLA-B, HLA-C, HLA-DMA, HLA-DMB, HLA-DOA, HLA-DOB, HLA-E, IGHMBP2, IL1RN, PAPSS1, TSPAN13
Column: Supplemental_Material.pdf-22-H

Genes (14): FARSA, GSN, HLA-A, HLA-B, HLA-C, HLA-DMA, HLA-DMB, HLA-DOA, HLA-DOB, HLA-E, IGHMBP2, IL1RN, PAPSS1, TSPAN13
Column: Supplemental_Material.pdf-22-Unnamed_7

Genes (9): FARSA, HLA-A, HLA-B, HLA-C, HLA-DMA, HLA-DMB, HLA-DOA, HLA-DOB, HLA-E
Column: Supplemental_Material.pdf-24-PAPSS1; Supplemental_Material.pdf-24-PAPSS1_1

Genes (11): FARSA, GSN, HLA-A, HLA-B, HLA-C, HLA-DMA, HLA-DMB, HLA-E, IL1RN, PAPSS1, TSPAN13
Column: Supplemental_Material.pdf-25-SPP1; Supplemental_Material.pdf-25-SPP1_1

Paper: PMC13629689
